Gene lists read by software from the paper's tables and supplementary files (Rummagene). Names were converted to human gene symbols, whatever the organism studied; row order is not kept.

Genes (6): DHX8, GPX3, HPRT1, IL6, NQO1, SERPINE1
Column: srep29952.nxml--Target
Caption: from the relevant ΔΔCt values, using 2−(ΔΔCt). For specific gene amplification, primers listed in **Table 2**  Primers used for qRT-PCRDHX8GPX3HPRTIL6NQO1PAI1

Paper: PMC4951690
